Gene lists read by software from the paper's tables and supplementary files (Rummagene). Names were converted to human gene symbols, whatever the organism studied; row order is not kept.

Genes (23): ALDH1A1, BMI1, CASP3, CCR7, CEP126, DAB2, E2F1, EZH2, FGF2, FOXA2, IDO1, ITGA3, KLF5, MCL1, NFE2L2, PIK3CD, RUNX3, SALL4, SPARC, STAT3, TP53INP1, TRIB2, TWIST1
Column: biomolecules-11-00764.nxml--Unnamed_8
Caption: information was lacking for most upregulated miRNAs, 81% of downregulated miRNAs were experimentally characterized (**Table 2**)  MicroRNAs exclusively downregulated in both cervical HPV-positive and vulvar HPV-negative tumors. The designation of individual miRNAs as tumor suppressors or oncogenes is based on their experimentally confirmed characteristics relevant to carcinogenesis (invasiveness, proliferation). Literature mining was aimed primarily at studies on cervical cancers; if none were available, experimental evidence for other types of SCCs was collectedSALL4MCL1PIK3CDE2F1MAP3K9, IGF1RCASP3KLF5AKT3, BCL2L2TP53INP1ITGA3SOX4, IKK2, ITGA3SPARCIDO1ALDH1FGF2S100A8, XIAPTGFBRINFE2L2EZH2TWIST1BMI1STAT3TRIB2PKM2, TGFBR1KIAA1377CTHRC1, IGF1R, HMGA2CCR7DAB2RUNX3FOXA2ABHD2, NUDT21

Paper: PMC8160722
